Paper: PMC13769559
Source: Rummagene, which extracts columns of genes from supplementary tables. Genes are given as human symbols even where the study used another organism, and not in the table's order.

Column: v1.xml-Table_2-DUB
Genes (16): JOSD2 OTUB1 OTUB2 PSMD14 STAMBPL1 UCHL1 USP1 USP10 USP14 USP15 USP22 USP28 USP44 USP47 USP7 USP9X

Column: v1.xml-Table_3-DUB
Genes (10): BAP1 CYLD OTUD1 OTUD5 USP10 USP13 USP16 USP29 USP3 USP36

Column: v1.xml-Table_4-DUB
Genes (17): CYLD JOSD2 OTUB2 PSMD14 STAMBPL1 USP1 USP10 USP11 USP14 USP18 USP20 USP22 USP3 USP47 USP7 USP8 USP9X
